Paper: PMC11793774 (part 10 of 25)
Gene lists read by software from the paper's tables and supplementary files (Rummagene). Names were converted to human gene symbols, whatever the organism studied; row order is not kept.

Column: ppat.1012456.s006.xlsx-cDC1-Unnamed_0
Genes (2271): CBLB, TMA7, HTRA2, NOL7, PSMA5, FLOT1, ARHGAP22, SYNJ1, SPAST, SH3BP2, IK, SH3GLB1, YARS1, KGD4, ETNK1, RMDN3, NGFR, SHOC2, ARHGAP30, USP36, DOCK4, ERLEC1, CPNE3, URGCP, EIF3G, MDH2, ERGIC3, PLCB3, ATP23, TBC1D5, BCAT2, DUSP22, BIRC3, BTF3L4, NUB1, SIPA1L1, GTF2E2, OAS2, UGP2, LIN7C, SLX1A, LIMS1, GGA2, SART1, MIEN1, NCF2, NDRG3, KANSL1L, VPS39, EIF2S2, HNMT, PKN1, USP4, FTH1, TSNAX, FCHO2, CHD1L, LIMD1, MRPL23, MTMR3, MT-CYB, PSMG4, GTF2B, MARCHF6, RRP15, OGFRL1, P2RY14, RALBP1, DPYD, ZNF92, ERBIN, GPAA1, BRIX1, C1D, PHB2, SNAP29, ARHGEF6, CD14, IFI27L2, CPPED1, THAP11, RSBN1L, INO80D, RBM41, VPS4A, ATP1B3, GFER, PSMD11, ZNF451, MT1E, TRMT6, ABHD14B, CREG1, TRAFD1, RSL24D1, R3HCC1L, PPHLN1, CSNK1G3, ROMO1, MRPL11, SPR, PSMD2, NUDT1, DBNL, LONRF3, FAM162A, MRPL44, MBNL2, TERF2, UBR3, SLC35A2, DPH6, HAGH, SPNS1, ABI3, CCDC88B, HMGB2, FARS2, SLC12A9, CDC34, EIF5, PSMD8, RUBCNL, ARL6IP5, IDH3G, SLC17A9, PPP4R3A, UBE4A, SLC71A2, TFDP1, LAGE3, IQSEC1, CASP3, SLC39A11, PPP3CA, SYF2, SKIL, ABHD6, ARL2BP, LPP, ARF6, TMEM59L, TMBIM6, UQCRQ, SOCS1, PHTF1, EML4, PHKB, TMOD3, CLEC12A, TFB1M, CD81, LSM6, LGALS3, BUD31, POLR2C, ARAF, TAMALIN, CAMLG, GPSM3, ARCN1, CFAP36, CPNE5, TRMT112, ATG4B, API5, LAPTM5, IL13RA1, NDUFC2, BTAF1, CORO1C, DHX8, CAAP1, ZNF787, CARM1, PPM1B, ATG5, ALG2, MRPS17, NFATC1, TMEM179B, PGLS, XIAP, PCCA, MGST2, HIPK3, HHEX, APOD, RPS6, SRSF9, UFD1, UBTF, IL1R2, DRAP1, AGPAT2, VCAN, TMED9, UBE2D3, FAHD1, RAB27A, AIG1, HPCAL1, LPIN2, FAAP20, DOK1, MAP3K13, PISD, ABCC1, STX11, SMIM19, SDHAF4, H1-0, NELFCD, NR4A2, VAMP5, RCSD1, RAMP1, DDX27, BEX1, ATP6V1A, CCNI, ITPRID2, CYRIA, DUSP23, SOX4, HYPK, CNP, SMNDC1, CPEB4, TECR, ACIN1, SH3GL1, DNAJC9, LONRF1, VEGFA, MFSD1, CD38, COMMD9, BBX, ATP5F1D, ATP5MC1, ATP2A2, SF3A3, IRF9, MAT2A, MT-ND5, ERBB3, CYB5A, PYGB, ACADM, ZDHHC3, MCM9, FAM110A, ZBTB7B, ZDHHC18, TMEM131L, DDI2, TLN1, HACD2, WASHC1, UBE2W, MANF, FYN, SNW1, LRRC47, SMYD3, PLSCR1, SNX5, FBXO11, BAG6, TUBB2B, WDR43, FBXO6, FBXW2, SLC39A7, SLC39A3, SULF2, RNF2, CAMK1D, KDELR2, KPNA2, ADAR, INO80, GCC2, ANKRD13A, BLOC1S5, LTBP4, PTOV1, RPL36AL, KPNA3, BTG1, BAD, ARHGDIA, CLIC5, RGS1, AHNAK, HSBP1, CTDSPL2, NCK1, ZMYM4, CDC42SE2, ECI1, ANXA1, GM2A, PHIP, HLX, NCF1, MRPS12, RABL2B, SPCS3, EIF1AY, BIN1, RPS6KA3, JADE2, HPRT1, ETF1, ADGRE2, CREB5, NCOA2, BCL2L13, PTPRC, UBLCP1, CPQ, SEPTIN2, PSMA4, RAP2A, SBDS, GMPR, LENG1, TPP2, LARP7, IRAG2, PTP4A2, OTUD1, ZNF622, ZXDC, PHPT1, TSG101, MID1IP1, UBE2B, WDR46, MOAP1, C10orf143, GADD45GIP1, STN1, DPP9, MTHFD2L, PIBF1, SKIC3, LIMD2, PHF20L1, TMUB2, RNF41, CDKAL1, CHORDC1, HSDL2, TBC1D1, RELL1, SPI1, NCOR2, N4BP2L2, WSB1, NDUFA2, DPH1, CETN2, SMARCB1, HPS3, IDO1, TAGAP, MAD1L1, DIP2B, PNPLA8, HAT1, ITGAE, HOMER2, FBRSL1, WDR70, PLEKHB2, TRAPPC5, HNRNPH3, NPM3, SLAMF8, NUDT2, NUP62, ETFA, VCL, HIF1A, LARP1B, MCTS1, LRCH1, NPM1, DPM2, SCNM1, FAM32A, SLC35E1, RIN3, SDCBP, TMEM70, ATF2, SERBP1, EIF3H, FABP5, NCOA3, YTHDC1, SCP2, NDUFAF4, PMVK, POLR2H, MARF1, CSGALNACT2, TSPO, CAND1, SH3BP4, CTBS, SRSF1, HMOX2, STX12, HSP90AA1, LRRFIP2, TAF1B, GRN, COX4I1, SLC39A9, AKAP17A, BICD2, PSTPIP2, CWC25, PLXNC1, SRSF11, MPP1, SMIM14, STAC3, FXYD5, PSAP, CHRNE, UNC119, MRPL41, RFNG, ITFG1, DPAGT1, FBXO42, PFDN5, CD40, CCDC124, TTC32, FBL, CKAP5, NRIP1, ZNF207, MPPE1, CST3, NIPBL, SEC11C, FARP2, CHCHD10, RPAP3, CLDN5, MOB4, RCC1, DNAJC19, SMARCA5, MTDH, FASTKD4, TP53BP2, VPS16, GYG1, CHIC2, PEBP1, GDAP2, NFKBIA, PIK3AP1, GNB1, PLD2, NUP153, WIPI2, NEK7, DAAM1, MAN1A2, SHISA5, PAK1, GPBAR1, PPP1CA, CCDC93, MAF1, NIN, CCDC85B, DENND4B, GOLGB1, SNX18, UPK3A, ARHGEF10L, SDHAF2, SYPL1, DNTTIP1, GSTK1, TMSB10, LYSMD3, RAB21, SPINT2, PBX3, TMEM127, ARHGAP9, CEP63, PPIG, ATXN7L3B, PLAUR, FKBP3, SNRNP27, VPS8, CIAO2B, CBR1, RPS9, DNAJC1, TEP1, IFI16, ERGIC2, CSNK1D, AGPAT4, MYO1E, BLOC1S2, MRPL43, GNAL, SERINC1, SRP72, AP2S1, SNRK, ARFGAP2, SIGLEC5, TBC1D13, IGBP1, CD164, GDE1, POLR1C, SLC4A2, METTL26, PSIP1, GBE1, ST13, GNL2, PRKDC, EMD, CASC3, BTG2, ZFP36L1, NUDCD1, ZMYM2, SHKBP1, DCTN3, DNAJC25, GPR157, WDFY3, PPP6R1, MOCOS, MTHFD1L, TIA1, TMEM126A, EEF2K, SPN, PRRC2A, CUX2, ARHGAP4, APOBR, CD33, JMJD6, PPIA, TRIP11, NFRKB, FAM135A, ALKBH7, NDUFB3, SCAF4, BECN1, ACTR3, TST, RAB24, MEX3D, PXK, MGMT, OST4, OGDH, ABCA1, ATXN2L, RDH5, KIAA1191, HPS5, PLAAT3, CCND3, CTTNBP2NL, DMAC1, NDFIP1, MED30, VMO1, DDX60, DIRAS2, NIT1, TRAF4, TICAM2, DENR, REV3L, MEAF6, PLEKHA3, POLE4, RXRA, DDT, CLCN3, ZNF366, SIN3A, DDX23, ZC3H13, RRAGA, PUF60, SESN3, CFAP298, STXBP2, RPL35, ROS1, CARS1, VAMP3, TES, POLR2E, UNC93B1, GPR35, SEC13, ELOVL5, BDP1, EIF1AD, SDHA, RTF1, SREK1, B9D2, PGRMC1, OPN3, RPL6, CD74, CD59, GOT1, PM20D2, PRCP, RPL3, YPEL3, RGS10, HINT3, ZNF296, COPZ1, COX20, SPTBN1, RHOT1, SCLT1, MKNK1, PSMB7, MDM4, MRPS14, NRDC, PALM2AKAP2, SATB1, RBM27, LRIF1, FRY, RRBP1, CTBP2, PSMD4, PDLIM7, S100A4, PTBP1, G3BP1, NRM, PSENEN, ERCC6, CYP2S1, BZW2, PRPF4, BAG5, SAMD9L, VEZT, APH1B, AKAP8L, MAP2K2, ARGLU1, TRAP1, DCP1B, N4BP2, CLNK, NSD3, DEF6, ATXN7L3, PRCC, DDX54, GTF2F2, PITPNA, CD80, ABHD17B, SH3BGRL, GLTP, ANXA5, PPFIA1, TBL1XR1, P2RY10, TNF, ATP11A, MOSPD3, BLTP2, SQSTM1, DPY30, EEF1B2, PIK3CB, PPT1, FAM76B, TNFRSF14, BATF3, CNOT10, TXNL4A, GNL1, ZNF217, MAPK7, ZC3H11A, ZFAND2B, TIGAR, GADD45A, AHCTF1, CDK5RAP3, RTL8B, UQCC2, ITGB2, THRAP3, TIMP1, PNISR, SLC41A1, DTD1, TANK, MYO1G, CFAP20, CCDC82, ANKRD17, TBC1D24, CPSF3, DDX59, ELF1, MRPL51, EAPP, SFT2D1, ANKRD12, UCP2, PSMD12, CCT5, PACS2, DPM1, PSMB4, DCTPP1, YWHAH, ATXN7, GBP3, UBE2L6, CDK7, UBE2E1, OSBPL11, VDAC1, VPS13C, TNIP2, FTSJ3, PLD3, STX4, GATD3, EMC7, TADA3, RBX1, APOL2, SVIP, CRBN, CEBPZOS, FNBP1, SRSF10, IMMP2L, CLEC9A, TOMM20, RUVBL1, FMC1-LUC7L2, DBI, FAM241A, DOCK11, PSMD14, NSA2, ACTN4, WDR82, DUSP11, OPA3, ATP7A, NCKAP5, POLB, DIPK2A, YBX3, KARS1, SLC41A3, CDIPT, GHDC, DNAJA2, COPS2, USP37, SELL, GTF3C6, C8orf82, RAB5A, RNF181, UBAP1, RELB, HADHB, GBP7, VDAC2, COX8A, SERP1, TMF1, LTV1, PNO1, CLTC, SPCS1, DCPS, FHL2, CDKN1A, MAD2L2, IFI27, CAMTA1, ETV6, LZIC, PPIL4, ACTB, CHD4, ITGB7, DNAJB2, SUN2, ITGB1, RPS16, PRKAR2A, ANXA11, ADAM15, BRD7, LDHA, ROGDI, ADA, CDV3, TAF9, GAS6, GIT2, TMEM258, NKPD1, STK24, MTCH2, PTCD3, LYST, SLC25A3, GNPAT, LONP2, DNAL4, DNAJC8, PDE4A, CALR, SLC25A1, WRN, TMEM248, CNOT4, CUL5, ALCAM, PAK2, CD8A, PEPD, CD2, ERP29, SLK, PIN1, RPS4Y1, PSMD3, EIF4E2, STK10, RPL15, PKN2, ADAM8, COX7C, SREK1IP1, SLC11A1, ATP6V1C1, PPP1R2, DCUN1D1, LPGAT1, TMED5, FBXO25, RBM23, DDX17, VSIR, ARL6IP6, ARHGAP1, MAPK1, TOP1MT, PAIP1, PGD, MAP3K5, CHCHD1, TPI1, SPINT1, PTK2, ALG5, BMP2K, RPL38, BEX4, MADD, GOLGA5, SNU13, ARF5, SNX22, OPA1, MCRIP2, DUSP1, SH2B3, PFDN6, SEC61B, PRPF38B, ANTXR2, OTULINL, TOR3A, GLOD4, PLGRKT, GNA15, POLR2I, IFI44, BMPR2, FLT3, ZNF614, PAPSS2, RO60, SRSF6, SNRPD1, SRP54, IFNGR1, LSP1, SEC23B, NFATC2, ZMYND19, DSE, CTNND1, CLU, CUL4A, GPR132, TNNC1, TLR4, PTPRJ, DTX3L, AKIP1, KLHL28, ACO2, SERPINF1, CD53, MESD, ERO1B, PDZD11, DYNC1LI2, PRDM2, GTPBP10, NHERF2, JAG2, CDK16, PBX2, TMEM208, FGL2, DST, FADS3, DECR2, ZSWIM6, CERKL, DGKZ, STUB1, RFTN1, UQCRH, NDC1, SRP14, TSR2, TSN, JUN, COMT, TSEN54, PRPF31, RSL1D1, ENTREP2, LRRC25, KRCC1, POLR3K, ZNF524, NUBP1, PTPMT1, UXS1, PLBD2, EPSTI1, INF2, RHOT2, HEATR6, SF3B2, CYCS, IER5L, RGS14, RARA, NAGK, MIS18BP1, CXCL16, LSM10, ANXA7, RNF6, CCDC88C, PPP1R10, SELENOH, RPL12, PES1, CAPZA1, ESCO1, SKIC2, SLC39A1, CD52, SNRPA1, SMCHD1, PPM1J, RNF19A, IKBKB, SYK, SLC44A1, SNX32, KRIT1, CRIP1, TKT, SLC16A3, UHMK1, NEMF, AKT1, NOL10, ZNF160, ZNF652, PIM3, HYI, UBB, UBE2F, PURB, FEZ2, DPY19L2, BRI3BP, CAST, RCE1, DAZAP2, GINM1, SRP9, PQBP1, CSTB, AHCY, PTRHD1, CCT7, PSMG1, XRN1, STAT1, TRIM38, LST1, STYXL1, SSR4, PER1, ZEB2, HNRNPA2B1, STK4, MAP4K1, SYNRG, PRPSAP2, TNFAIP3, C5AR1, GTF2H1, TAX1BP3, RB1CC1, SERPINB1, RPS20, UBAP2L, MEGF9, AP3S1, VPS36, PCIF1, CASP8, ZNF483, EIF3M, JAZF1, AKAP9, CREM, LPXN, OSBPL2, EEF1A1, TTF1, CYFIP1, EIF4G1, CEBPB, DGKA, STRN3, MKKS, CUL3, FARSB, PSME2, VPS33A, FZR1, PTPN2, NSMF, CIB1, NOL11, UTP6, ID2, SEC11A, CXCR3, DCTN4, TBC1D9B, UBXN4, GLRX3, CYBRD1, SDF4, CCL4L1, PLIN2, MTHFS, DTWD1, FIG4, RPN1, SLC2A3, PLD4, PDE6D, MPEG1, GMPR2, RAP1A, CMAS, LHPP, P2RX4, UBQLN1, SLC38A1, BIN2, HBP1, SNRPE, BID, SCML4, PUM1, SMG7, ARL6, HERPUD1, GABPA, SUCLA2, SNX10, NUAK2, LAMTOR5, ARMCX6, GALNT7, ARHGDIB, CDC42SE1, SYN1, NDUFAB1, C1QBP, ARFRP1, CFLAR, GPCPD1, GPX4, SSBP2, MRPS18C, APAF1, IRF2, LBH, HDAC3, DDX3X, HNRNPC, SLC8A1, HMGN4, ANAPC11, SNX6, SLC66A3, MRPS11, TRIM72, GSAP, PRPS2, HM13, ALDH16A1, FYB1, STAT6, KIAA0040, PTMS, ZNF106, HEXB, YDJC, WBP1L, PDCD5, PCF11, MRPL45, ITGA5, DENND6A, STK38L, PHC2, DNAJC15, TLNRD1, DNAJC3, PDCD6IP, BCAP31, PTRH2, DENND1B, ASB1, TPCN2, CAPRIN1, ALYREF, FOSL2, DHX30, ELMO1, LIMCH1, PPP1R35, AIFM3, MIMS2, KLF2, CAMP, HDLBP, MX2, OXA1L, LUZP1, TUSC2, DEK, GEMIN8, ARL2, PFKL, CMIP, TAPBPL, PPP2R5A, HMGCS1, NSD1, ETHE1, HCFC1R1, CARHSP1, STX8, HSF1, OSTC, KCNIP3, TAF7, UBE2V1, MIDN, UBL3, ERI3, CCNT1, PDCD10, USP19, AASDHPPT, PRMT2, CNOT2, CARD9, SPHK1, USP6NL, INPP5F, TGFBR2, SEC24D, RRM2B, CYBA, CAVIN1, HEXIM1, SEPTIN7, ELK4, GPR137B, RB1, EWSR1, HADHA, DOCK10, MRPL13, ZNF805, TMEM245, DMAP1, RPS27L, HSPA9, IMMT, RNASEH1, SURF1, GMDS, RPS4X, EEF2KMT, EML3, KYNU, CCDC9, H1-4, ATXN10, ARHGAP17, WDR41, TRAPPC12, TMEM101, SELENOT, ZNF407, RASSF2, IRF7, APH1A, TMEM203, ATRAID, KDSR, GID8, TMEM184C, TREX1, CSK, SS18, HADH, SYMPK, TMEM268, PARVG, KANSL1, ERP44, KIAA0232, ATF7IP, DNAI2, GMFG, SEPTIN8, MCM3, TIMMDC1, ARL14EP, WDR91, ATP6V1E1, THAP12, PARP6, ZFR, DYNC1H1, BCL7C, NDUFA8, TSPAN33, ASCC3, ESD, PPP1R14A, SDHD, LIMK2, RMDN1, TET2, MAP3K3, SMC1A, AMPD2, SLAMF7, ATG16L2, FLI1, LIN7B, CAV1, BCL2L14, B2M, MAP3K7, POLL, TMEM63B, CENPV, MORF4L1, CAPZB, ECPAS, IRF5, ARRB2, ECHDC1, LMAN2, VEZF1, TPM3, CELA2B, COQ4, SUPT5H, DERPC, TMED3, COX6B1, ZNF93, EID2, COPA, PTTG1IP, DCK, GOSR1, TEX261, XPC, COMMD3, PPIB, CNOT7, GPBP1, PNRC2, BACH1, YTHDC2, POLDIP3, TTC17, FUCA2, SFSWAP, DRG2, IMPA2, ALKBH3, YJEFN3, HNRNPAB, CDS2, MAPRE2, ADGRG6, SLC25A37, EMB, NKAP, SMPD2, PSMC4, SYNCRIP, DDX42, ATP5IF1, CADM1, DCXR, ARID4B, TIMM8B, SUCLG1, TCERG1, ITSN2, POLR2D, STK40, RARS2, CDC42, CCDC107, PLEKHA2, MRPL22, RUBCN, STAG2, ALAS1, STMP1, KDM6B, IFNGR2, IWS1, XPO6, S100A8, SNRNP48, EHBP1L1, PRDX5, NOD1, CD320, CLNS1A, MLH3, SH3BP1, OTULIN, SGTA, ATP13A3, DNASE1L1, CHERP, NKIRAS2, APPL1, HPGD, NIPA2, UBXN7, CEP85L, TMUB1, CTSH, BOD1L1, LAP3, GNL3, F11R, COA1, TRAPPC10, ALG3, ILRUN, GPR141, ETV3, RAD23B, ZNF689, TRAF3IP3, PRIMPOL, R3HDM2, EXOC7, TBC1D8, LYAR, NDUFB9, KLF7, FDX1, MRTFA, TPGS1, NEDD9, FHL3, PLAC8, NBN, UBFD1, NHP2, CSNK1G2, NAPA, HNRNPL, FLNA, RAB2A, FOXO3, TSPYL1, ZNF22, NR4A1, FKBP4, MYO9B, ARF4, ENY2, MFNG, ZBTB44, ITGB1BP1, PRMT9, ICAM1, PAF1, TEX2, GLUL, AGTPBP1, UPF2, MKRN1, TMEM106B, MPDU1, ANP32A, GTF3C2, MRPS7, FGFR1OP2, MT2A, CTR9, EMC10, SBNO2, SERPINB9, JPT2, SLC25A32, SMN1, HEBP1, TRMT10B, RGS19, RAB20, MAST3, IFI6, PRELID1, DNTTIP2, CHD1, TNNI2, RBBP7, GPX1, ARL8B, BAP1, LTA4H, LONP1, BCAS3, KLF16, GMIP, H2BC12, CANX, KIF1B, CKLF, PSMA2, PLEKHF2, MRGBP, SPIN1, HAX1, TRAF6, SELENOI, RAPGEF2, STK17B, MRPL46, EIF3L, U2SURP, WASHC4, PCMTD1, ST7, PSTPIP1, THEMIS2, RNF149, SOCS3, SARAF, GTPBP4, NRROS, CLSTN1, SUMO1, TCF12, NADSYN1, AIF1, TENT2, IQGAP1, VPS29, PANK2, MAP4, IDH2, BAIAP2, CYBB, IL1B, XPO1, TIE1, ARRDC2, RNF115, YIF1B, LRRFIP1, PAN3, CSDE1, ACADVL, HBEGF, EVI5L, GNB2, FBXO21, PAFAH1B1, SCCPDH, NAPRT, ITGAV, INTS5, SDF2, FBXO27, SEMA4A, CTSA, NUP98, PSMD13, SLC7A5, PIK3CG, CDK2AP2, PAIP2, DBN1, PICALM, CALM3, S100A11, CTSZ, MRPS21, MRPL17, RMC1, C1GALT1, PAICS, HMGA1, ST8SIA4, CGAS, PAK3, CCDC59, BCCIP, LEPROTL1, ZC3H18, CTSC, GNG7, RBL2, RNF7, SCO1, AKR1A1, SUPT20H, LCP2, SCN2A, ZHX2, PRPF19, PLAAT4, IL2RG, COX19, SEC62, BIRC2, MILR1, CEP20, RPTOR, RAB18, NT5C2, ASXL1, ZNF7, GMPPA, MRPL54, IFI35, ILF2, GPATCH2, MROH1, TMEM176B, CARD19, AP3B1, KLHL6, UBE2N, PDK4, SPMIP1, LRPPRC, ADAM19, PLP2, GNG11, INPP4A, YME1L1, MAN2C1, PIN4, HDDC3, ICE1, DNM2, COPS5, EVI5, LSM14A, NUCB1, CIBAR1, MAP1LC3B, SLIRP, RPL22L1, OFD1, MX1, AKR7A2, FERMT3, WDR59, CHMP2A, SLC25A28, RNF40, ZMAT2, AHCYL1, KTN1, PPP2R1B, UTP11, PRKCB, LRRC41, RAN, PCNP, DENND10, LYZ, SMARCD1, CEP19, ZFTRAF1, ACTR1A, FOXRED1, TRIO, LGALS3BP, CEP350, DHPS, S100A6, TMX3, TMED10, SRGN, ACER3, SUCLG2, PPP2CB, NOSIP, LMBRD1, SLC38A5, EPB41, SNRPG, TM2D2, STAT5A, HIC1, ANAPC13, CDK2AP1, HP1BP3, RAB35, PARP12, SRRM2, CAPN2, RPL37A, DDX47, RASSF5, PCYT1A, GLIPR1L2, RNF213, UBE2H, SFPQ, FOXJ3, USO1, RBM19, AP1S2, RBM7, MRPL35, CALCOCO1, TLK1, PTPRE, RBM14, ATP6V0D1, ANKRD46, LSM4, PTGER4, TMED2, JOSD2, PDHB, TRAM1, STRADA, CENPO, DNAJB1, DAP, CPVL, NDUFA12, PSMB8, AGER, VASP, SMAD4, ZNF506, EOLA2, SLBP, PTPN1, CFAP97, FCRL6, PHOSPHO2, MLF2, LAMTOR1, PSMD6, NPTN, VAC14, LMNA, TCF20, IDE, MAX, MAPK9, FAH, DENND1C, GALNS, CCPG1, ZC3H7A, OGA, S100A9, NDUFAF8, PLCG2, GUCA1B, POLR2B, CSRP1, RALB, MXI1, IRF3, APOL6, COX5A, NCAPH, MRPL40, FGD2, P2RY8, STX18, PTPN6, ISG15, RAB1A, DRG1, ARMC8, RAB22A, DCP1A, LITAF, TAF3, MBD2, MRPS35, MT-ND4, DDRGK1, CYLD, ATP5MC3, PHLDA3, STT3B, ADIRF, RPS18, PAOX, GORASP2, PLCD1, ZNF638, EMC3, SYN2, CENPB, LRCH3, NGRN, MRPL38, UTP18, NMRAL1, CHRAC1, FAM174C, BCLAF1, COMMD2, ORC4, MRPL15, BASP1, KMT2E, ODC1, CSKMT, TMEM147, TRA2B, TCEAL9, HVCN1, ANKRD9, EPN1, PSMA1, TM9SF2, TMEM134, MPC1, MORF4L2, MTHFD2, GDI1, ST3GAL4, GLYR1, TLE3, ATP1B1, FKBP2, RETREG2, B4GALT1, LYSET, NAGA, MTCH1, PCBD1, NSFL1C, POLE3, MRPL49, GRHPR, TMEM167B, UBA1, SCAMP2, PELI1, DDIT3, ERCC1, ENGASE, PDIA4, VPS26B, ZCCHC17, MARCHF2, DUSP5, BANP, TMEM205, SUB1, TBC1D4, NDEL1, COX6C, FNDC3A, SMAD2, THBD, RDX, LMBR1L, MDH1, AP1M1, CCNT2, TMEM65, FLYWCH2, MTIF2, SLC61A1, PRSS55, CDK4, ERAL1, SRP68, SLC17A2, BAG3, VPS51, STX10, PPP1CC, RFX5, SLAMF9, ELK3, VTI1B, CASP7, UBE2E3, RAB6A, CASS4, ZFPM1, PTPN11, TMEM59, NDUFB4, AKAP13, LSM2, PMAIP1, GPS2, SRM, GAR1, RAB7A, WAS, PSMC5, UCHL3, RPA3, UBA7, HPS1, MLLT10, FIBP, MPST, SNRPC, INPPL1, YWHAZ, FIS1, VPS28, KDM1A, COMMD1, S100A2, SSBP4, NDRG1, AQP3, HOPX, HSPA5, IRF8, CNBP, HIRA, PGM2, HMG20B, SAT1, JMJD1C, NFKB1, BLCAP, XCR1, AHI1, SSNA1, RTRAF, PIEZO1, RASA1, PAPOLA, NET1, FCHO1, ZNF581, MICB, PGK1, CCT2, CCK, UBE2A, NUBP2, BCL11A, MAP1LC3A, RNASEH2C, PILRA, CCDC88A, OSBPL8, CLEC16A, SARS1, PYURF, WBP11, GRK2, NT5C, PSME1, VAPA, YPEL2, SAP30, STRAP, WDR5, GNL3L, ATP6V1G1, KLHL18, PSPC1, TLK2, PSMC1, PHF3, SPPL3, SLC39A10, PDLIM2, MCPH1, ATP6V1D, KLHDC2, RSU1, MSL1, WDR45, AP1B1, SND1, DCN, CMTM6, CCNH, ABI1, FRA10AC1, XRCC6, HABP4, PSMB9, MTA1, TP53I13, COXFA4L3, ABRACL, LAMTOR4, RBM8A, CCDC159, ATP6AP2, HSH2D, EXOSC9, CFAP410, YWHAB, COA5, TIMM17B, POU2F2, UQCC5, GHITM, RBM10, PNPT1, TAOK3, NFKBIB, GAS7, CNPY3, ERICH1, LACTB, INTS11, CEP170, BUD13, INPP5D, CNIH1, RETN, RPS6KA4, ACE, NUCLEOLIN, STXBP6, NMT1, MBNL1, FRG1, NME2, TMEM35B, DLG1, STX7, ZNF618, SNX29, UBL5, PCNA, PNPLA6, TTC39C, USP12, RNF139, RPRD2, TNKS, OS9, TPM2, FCGR2B, STK16, SEM1, LRCH4, PLXNB2, IMPDH2, DLAT, NAAA, PTAR1, IRF1, ATXN7L1, NDUFB7, IL17RA, EIF4EBP3, AKR1B1, PLCL2, ZFAND6, SASH3, ZNF250, LYPLA1, CD300LG, SPIDR, MED15, PDS5A, DNASE1L3, TNRC6B, BNIP3L, MRPL10, APLP2, POC1B, ATP11B, AARS1, CLINT1, SLC25A26, PITHD1, TTC1, MT-ATP6, RNF220, HIKESHI, JUNB, EIF3E, BRAF, HIP1, CD86, TGFBI, RER1, ASXL2, GADD45B, EIF2AK3, ISG20, STK17A, GNPTAB, AKIRIN1, SPECC1L, PDLIM5, JAML, IL10RA, IGFBP6, NISCH, ZNF609, RALGPS2, APP, ZSWIM7, H2AC20, AP3M1, CHKB, CWC15, RUVBL2, PBXIP1, RANBP9, NUP58, SMIM15, LYL1, SMARCD2, ERH, TRIM37, GLB1, MALT1, ITGA1, DHRS1, ACSL5, CCDC28A, PRRC2C, TFEB, NFKBIL1, EIF4B, CHP1, ABHD17A, KLF6, CLK4, ZBED1, LSM12, AKNA, MED27, MCRS1, UBA52, XBP1, TIMCC, KDM4B, LDLRAD4, PDAP1, ACSS2, ALDH3B1, CHD8, MVP, RAPH1, ZC3H14, PGAP6, OASL, TDG, BTK, SMG6, SLC15A3, AP5M1, TMEM107, SLC8B1, RALGAPA1, ACOT8, GRB2, PPP1R18, PAFAH1B3, RPS2, MAU2, ATG3, KLHDC3, UQCRB, EGLN2, PRKD2, SCAND1, LAMP1, BHLHE40, YWHAE, NUDT21, ENSA, SLC25A44, SAMSN1, UBALD2, TFDP2, NLRC5, BAX, CD300LF, FH, NFYC, THOC7, MRPL37, D2HGDH, CEBPD, FAM133B, RRAGC, NAB1, EHD1, ZSCAN18, CLASRP, RNF114, DYNLL2, CUEDC1, VPS4B, RAP1B, DPYSL2, NDUFAF3, HAUS2, PIK3R5, CEP43, MPND, BNIP2, RECQL, NOL8, EGR1, SNRPB, TMCO1, SERF2, TRIM4, PPTC7, FNIP2, PDZD8, MED19, EPAS1, AP2M1, SLC25A10, N4BP1, GNPTG, NDUFA1, AUTS2, PYCARD, ZNF292, ELAVL1, TATDN3, IL18BP, NDUFS2, DDX3Y, HNRNPD, PPP1R15A, PRKACB, TMEM165, STAU1, HSPB1, MEF2A, ITPR2, ATG101, PRX, APBB2, CRYL1, SURF2, PPP4C, ATOX1, TLE2, NDUFS6, EDF1, CYC1, METTL5, CIZ1, SLC31A2, ZNF592, MCU, GLRX2, BST2, GPBP1L1, SP100, RNF113A, COX7B, TRIM44

Column: ppat.1012456.s006.xlsx-cDC2-Unnamed_0
Genes (535): RABEP1, JUND, TLNRD1, RTN4, EIF3G, SLAMF7, RPS2, SSBP2, ASAP1, CCDC69, MTSS1, ARHGAP10, FCER1A, NUDT4, GPR65, ATP1B3, LRP1, LAP3, UNC119, ITGA4, TCEA3, QKI, NUFIP2, PLBD1, SLC39A10, COTL1, SERPINB1, LTA4H, ITGB7, BCL2L1, CALR, GADD45A, ARHGAP17, TNFAIP3, IRF1, ISG20, ARSG, SMAD7, KYNU, CCNH, RAPGEF1, TMUB1, EGR1, MICOS13, HSPA5, MRC1, RARRES1, GPCPD1, NAAA, PPP1CB, IRF8, ATF5, SWAP70, COXFA4L3, DHX36, TMSB10, PSMA2, RPL13A, IL7R, PPP1R14A, IFNGR2, NDUFB11, NAPA, UBA6, CXCL14, C1QC, PM20D2, ATP2B1, PLAUR, MAOA, UNC93B1, BTBD9, LAMTOR2, SRGN, CEACAM4, PSME1, IL1RN, HMGB2, H2AZ1, ATF3, CAB39, ADAP2, CD38, LIMS1, MPST, TNF, VCL, VEGFA, PLAC8, ABTB3, IRF5, FYTTD1, CBLB, TANK, AP3S2, RPS4Y1, ARL2BP, GPBP1, PTX3, CAMP, MT-CO3, CALM3, ETV6, TLR2, SEPTIN9, YIF1A, PARP3, FABP5, DOCK11, SULF2, SUCNR1, SERINC5, ITGB2, ARF1, AFDN, PRCP, SPATA2L, B3GLCT, ZNF703, MAGI3, BCL2L14, RASAL1, CNN2, EAF2, CLEC4A, FNIP2, CYP2S1, LCP2, PICALM, FCGR2B, CDKN1C, CEBPB, GLIPR2, PAPSS2, CLIC2, CYTIP, LAPTM4A, ARHGAP24, H2AC20, CD9, RNF187, PRDM1, C1QB, D2HGDH, CXCR4, ARHGAP18, JUNB, CYCS, MT-ND6, BMP2K, CTSC, YWHAG, DCPS, PLXDC2, ARHGAP5, PLSCR1, DST, EMP3, PYCARD, APEX1, DUSP2, GNG5, MGLL, NIPBL, VMP1, PRSS12, THBD, GAS7, MMP19, PLEK, CELA2B, KLF4, RPS20, CD1A, ETS2, PDGFRA, SCLT1, EIF4G2, PEX16, HSD17B4, MS4A7, PTP4A2, ARF6, ZYX, KLF6, SKIL, LILRA2, ARHGEF7, OPN3, ID2, XPR1, SARAF, P2RY13, KLF2, SELENOK, ATP6V0A1, ALOX5, SRP72, GRAMD2B, ANXA1, IL1RAP, NUDT5, CFP, MKKS, P4HA1, PRMT9, IFI6, PADI2, CD33, PPM1J, NRIP1, GLIPR1L2, SLC7A5, CD63, RUBCNL, MYADM, EIF3A, TMEM176B, SPNS3, TIMM17B, RPL37A, BCL3, CD46, TNFSF13B, TLN1, P4HB, CAPZB, RIC1, KDM6B, CAMK1D, FOS, SAT1, ADAMTSL4, LY6D, GPR34, CXCL8, GNG7, PSME2, PDIA3, RUNX1, APP, MYO1F, UBE2L6, TUBB, FAM241A, RIPK2, TAGAP, TOB1, TENT5C, MX1, TREM2, YWHAH, RALGAPA2, UCP2, RHBDD2, MYOM1, CLDN1, RPS4Y2, GZMB, ELMO1, INPP5D, RWDD4, RPS6KA3, PPP1R10, PSMB2, OTUD1, PSTPIP1, NUDT8, RPS18, TXNRD1, ABCA6, LTC4S, BANP, TUBB2B, CSK, TXNIP, SNX8, RTTN, LIMD2, EPSTI1, ADAR, PSMB1, PSMB10, CENPC, IL10, LPIN2, RAMP2, IFNLR1, EIF1AY, VAMP5, CTSA, SGK1, RAB27A, CD52, CTSL, RILPL2, BIRC3, CCNG1, LSP1, LXN, ISG15, RGCC, H1-4, HNRNPH1, ZFAND5, TRIM11, RBM23, TREM1, DCK, SYN1, SART1, PSMB3, IER3, IFI27, FOSB, IL16, DNAJC25, MANBA, SLC11A2, NABP1, ST3GAL4, STK4, CHST11, AXL, DDIT4, GADD45B, AQP3, IGFBP6, ACTB, AREG, CASP12, FARP2, CD1B, ATP5F1C, PRDX1, IPCEF1, CPVL, AHI1, NUFIP1, RETN, IRF7, RNASE6, MVP, SDCBP, BTG2, ATG3, CAPG, HSH2D, EFHD2, MAN1A1, DUSP1, HIC1, NFKB1, OSM, EGLN3, PLEKHO1, ADGRE1, HPS1, LITAF, IDO1, RNASEH2B, NFIL3, MRPS6, MX2, XPO6, STK38L, SCN2A, IL1B, HBEGF, CYC1, SRSF2, ACTG1, PTGS2, CYTH4, WNT5A, CD36, FNBP1, EIF5, ADRB3, ZFYVE16, NRROS, PLEKHJ1, SP110, METTL16, HERPUD1, CSF2RB, JARID2, MOB3A, PGK1, NOCT, TLR4, ATF4, NAGA, BAG3, CAST, RHOA, SLAMF9, ATP5PO, PSMB8, CYP27A1, GBP3, ARHGDIB, RHOG, MAN1A2, APOL2, CAP1, MAML3, CD69, CIMAP1B, IL13RA1, CFL1, ZFAND3, PLD4, ID3, SH3KBP1, RNF213, CPPED1, SEC22B, CTSH, CSTA, ESYT2, BATF3, TIPE3, SPI1, BAZ2B, STAT1, ISCA1, CD207, SOCS3, PDCD4, MRPS23, ALDH3A2, TBC1D8, RAB32, RAB12, CD1E, TNFAIP2, LYAR, CMTM6, LYN, BAIAP2, C3AR1, DNAJB1, TNNI2, HACD4, SCIMP, IFI27L2, PLEK2, CHST12, PDE4B, MT-ND5, SELL, TAMALIN, RRAD, RALA, RAB30, SELPLG, CA9, FAM107B, BTG1, CLNK, CCT4, MID1IP1, FGD2, GBE1, IDH2, PKIB, HMGN3, NOC2L, TGFBR1, APOE, FCRL6, PSTPIP2, MT-CYB, CNPY3, MYLIP, CORO1A, NXPE3, KIF5B, DDX3Y, UBL3, CSRP2, AGPAT3, DCTN3, APOC1, VPS35, RHOH, CSF1R, TGFBR2, RPL9, PDLIM2, GRAMD1A, BID, PSMB9, REL, CEP85, TAF10, RELT, IRF9, RTN3, CELF1, CD44, SPATS2L, VIM, MRPL33, FGR, RAMP1, YTHDC2, APOL6, SYTL3, TBC1D5, TAGLN2, CISH, SAMSN1, MRFAP1, MESD, FABP4, SAP30, GAB2, CLEC5A, LILRA3, IGFBP7, CD274, IFIT2, RGS12, UBR1, CSRP1, MIF, LTB, PLIN2, CD80, NGFR, JUN, SP100, BPTF
